Source: Rummagene, which extracts columns of genes from supplementary tables. Genes are given as human symbols even where the study used another organism, and not in the table's order.

Genes (6): C2, C3, C4A, C5, CD4, SLC25A5
Column: 442_2021_4952_MOESM4_ESM.csv--plot; 442_2021_4952_MOESM3_ESM.csv--plot
Caption: Supplementary file4 (CSV 380 kb)

Paper: PMC8292255
